Paper: PMC11608907
Gene lists read by software from the paper's tables and supplementary files (Rummagene). Names were converted to human gene symbols, whatever the organism studied; row order is not kept.

Column: SKI2-4-e471.nxml-TABLE_2-Gene
Genes (17): MOGAT2, RNASE13, SEC14L4, ACSM6, PCK1, COCH, CUX2, FADS2, THRSP, TMT1B, SLCO4C1, FBP1, ELOVL3, MOGAT1, PADI4, SLC25A18, AGR2

Column: SKI2-4-e471.nxml-TABLE_3-Gene
Genes (19): FAXDC2, SEC14L4, MOGAT2, HAO2, ACOX2, ACSM6, DHRS2, TMT1B, ELOVL3, PLA2G7, THRSP, MOGAT1, CYP4F8, PECR, GPD1, ALOX15B, FAR2, PLIN5, APOC1

Column: SKI2-4-e471-s002.docx-0-Gene
Genes (38): H2BC5, LAMP3, MX1, ELOVL3, SPINK7, PADI1, ABCA4, LTBP2, C3, DPYSL3, DEFB4A, MSRB3, CAPN8, KRT15, RARRES1, LCE1C, ATP12A, H1-0, CA6, ARSF, BAMBI, LCE6A, OAS2, TNS1, FBP1, DDAH1, RSAD2, H1-10, HSPA8, PALMD, PRUNE2, GM2A, BOC, HERC6, TPM1, PECR, KRT78, OAS3

Column: SKI2-4-e471-s002.docx-1-Upregulated_genes
Genes (5): SLCO4C1, FADS2, ELOVL3, COCH, FBP1

Column: SKI2-4-e471-s002.docx-2-Upregulated_genes
Genes (24): AGR2, CAMP, RNASE13, ELOVL3, APOC1, HGD, TMT1B, TMEM63C, ADGRL3, HP, PADI4, FBP1, CYP4F8, SEC14L4, KRT4, MOGAT2, CUX2, SLC25A18, DHRS2, PCK1, ROS1, ACSM6, THRSP, MOGAT1

Column: SKI2-4-e471-s002.docx-3-Downregulated_genes
Genes (29): SHH, SHANK2, MUCL1, KRT15, NPPC, ALDH1L1, SHISA2, KRT81, CECR2, CA6, COL9A2, EMILIN3, LYG2, ANOS1, CMYA5, ALPL, B4GALNT2, CRACR2B, KRT85, CAPN8, HMGCS2, CDK18, WNK4, ABCA4, KRTAP5-10, TRIL, SLC40A1, SMOC1, NTRK3

Column: SKI2-4-e471-s002.docx-5-Upstream_regulator
Genes (9): IFNA2, STAT1, IRF1, NONO, IFNL1, IRGM, IFNG, NKX2-3, IRF7
